Paper: PMC8663970
Source: Rummagene, which extracts columns of genes from supplementary tables. Genes are given as human symbols even where the study used another organism, and not in the table's order.

Column: main.nxml--Gene
Caption: at a concentration of 30 ​μmol/l. Primer sequences and accession numbers are presented in **Table 1**  Description of primersGAPDHGLUT1IRS1MYH2MYH7PDK4RPLP0SENP2
Genes (8): IRS1, PDK4, MYH2, MYH7, SLC2A1, RPLP0, SENP2, GAPDH
